Paper: PMC12872815
Gene lists read by software from the paper's tables and supplementary files (Rummagene). Names were converted to human gene symbols, whatever the organism studied; row order is not kept.

Column: Supplementaryfile1.docx-0-Gene
Genes (9): GAPDH YAP1 ITGA1 SPP1 CDH2 BGLAP DBN1 ITGB1 RAP1GAP2
